Source: Rummagene, which extracts columns of genes from supplementary tables. Genes are given as human symbols even where the study used another organism, and not in the table's order.

Genes (22): ASPM, CCNA2, CCNB1, CCNB2, CDCA8, CENPE, CIP2A, CLSPN, DEPDC1, GTSE1, HJURP, HMMR, MCM10, MKI67, NUF2, PLK1, PRC1, SGO1, SGO2, SKA1, TACC3, TOP2A
Column: HUMU-2026-2377057-s001.pdf-0-Group

Paper: PMC13653071
